Paper: PMC4511952
Gene lists read by software from the paper's tables and supplementary files (Rummagene). Names were converted to human gene symbols, whatever the organism studied; row order is not kept.

Column: srep12350-s1.pdf-70-Unnamed_5
Caption: Supplementary Information
Genes (12): CDCP2, DLC1, GPR17, GRIK2, GRIK4, GRIK5, STAR, SYT11, SYT4, SYT6, SYT7, SYT9
